Gene lists read by software from the paper's tables and supplementary files (Rummagene). Names were converted to human gene symbols, whatever the organism studied; row order is not kept.

Genes (5): GAPDH, IL10, IL17A, IL6, LRRC4
Column: 10020_2021_Article_304.nxml--Gene
Caption: PCR kits (Bimake) following manufacturer’s instructions. The primers used were as described in Table **1**  A list of primers used in real-time PCR analysisGAPDHLRRC4Rab7bIL-6IL-10TNF-αIL-17ATGF-βIFN-γ

Paper: PMC8088686
